Paper: PMC5473756
Source: Rummagene, which extracts columns of genes from supplementary tables. Genes are given as human symbols even where the study used another organism, and not in the table's order.

Column: 1767.nxml--ID
Caption: orthologous human genome regions that have been associated with breast carcinoma susceptibility and development. **Table 3**  Rat Mcs3-nominated human genes and amplified region correlated with breast cancer developmentGenesILKIL18BPEMSYPAK1RSF1GAB2CYP2C19Amplified region11q13/14
Genes (7): CYP2C19, EMSY, GAB2, IL18BP, ILK, PAK1, RSF1

Column: 1767FileS1.xlsx-Human_MCS3_candidate_genes-name2
Caption: Click here for additional data file
Genes (243): AAMDC, ABHD17C, ACER3, ADAMTSL3, ALG8, ANAPC15, ANKRD42, AP3B2, APBB1, AQP11, ARAP1, ARFIP2, ARHGEF17, ARNT2, ARRB1, ART1, ART5, ATG16L2, B3GNT6, BNC1, BTBD1, C11orf42, C15orf40, C2CD3, CAPN5, CAVIN3, CCDC81, CCDC83, CCDC89, CCDC90B, CCKBR, CEMIP, CFAP161, CHRDL2, CHRNA10, CLNS1A, CLPB, CNGA4, COA4, CPEB1, CREBZF, CTSC, CTXND1, DCHS1, DDIAS, DGAT2, DLG2, DNAJB13, DNHD1, EED, EFL1, EMSY, FAH, FAM168A, FAM181B, FCHSD2, FHIP1B, FOLR1, FOLR2, FOLR3, FSD2, FZD4, GAB2, GDPD4, GDPD5, GOLGA6L10, GOLGA6L9, GRM5, HBB, HBD, HBE1, HBG1, HBG2, HDGFL3, HIKESHI, HOMER2, HPX, IL16, IL18BP, ILK, INPPL1, INTS4, KCNE3, KCTD14, KCTD21, KLHL35, LAMTOR1, LIPT2, LRRC32, LRTOMT, MAP6, ME3, MESD, MEX3B, MMP26, MOGAT2, MRPL17, MRPL48, MYO7A, NARS2, NDUFC2, NDUFC2-KCTD14, NEU3, NLRP14, NOX4, NUMA1, NUP98, OMP, OR10A2, OR10A4, OR10A5, OR2AG1, OR2AG2, OR2AT4, OR2D2, OR2D3, OR51A2, OR51A4, OR51A7, OR51B2, OR51B4, OR51B5, OR51B6, OR51D1, OR51E1, OR51E2, OR51F1, OR51F2, OR51G1, OR51G2, OR51I1, OR51I2, OR51L1, OR51M1, OR51Q1, OR51S1, OR51T1, OR51V1, OR52A1, OR52A5, OR52B2, OR52B4, OR52B6, OR52D1, OR52E2, OR52E4, OR52E6, OR52E8, OR52H1, OR52I1, OR52I2, OR52J3, OR52K1, OR52K2, OR52L1, OR52M1, OR52N1, OR52N2, OR52N4, OR52N5, OR52R1, OR52W1, OR56A1, OR56A3, OR56A4, OR56A5, OR56B1, OR56B4, OR6A2, P2RY2, P2RY6, P4HA3, PAAF1, PAK1, PCF11, PDE2A, PGAP2, PGM2L1, PHOX2A, PICALM, PLEKHB1, POLD3, PPME1, PRCP, PRSS23, RAB30, RAB38, RAB6A, RAMAC, RBMXL2, RELT, RHOG, RNF121, RNF169, RPS17, RPS3, RRM1, RRP8, RSF1, SAXO2, SERPINH1, SH3GL3, SLCO2B1, SMPD1, SPCS2, STARD10, STARD5, STIM1, SYTL2, TAF10, TENM4, THAP12, THRSP, TIMM10B, TLNRD1, TM6SF1, TMC3, TMEM126B, TMEM135, TPBGL, TPP1, TRIM21, TRIM22, TRIM3, TRIM34, TRIM5, TRIM6, TRIM6-TRIM34, TRIM68, TSKU, TYR, UBQLN3, UBQLNL, UCP2, UCP3, USP35, UVRAG, WHAMM, WNT11, XRRA1, ZFAND6, ZNF214, ZNF215

Column: 1767FileS1.xlsx-Rat_Human_Mcs3_Genes-Unnamed_8
Caption: Click here for additional data file
Genes (235): AAMDC, ABHD17C, ACER3, ADAMTSL3, ALG8, ANAPC15, ANKRD42, APBB1, AQP11, ARAP1, ARFIP2, ARHGEF17, ARNT2, ARRB1, ART1, ART5, ATG16L2, B3GNT6, BNC1, C11orf42, C2CD3, CAPN5, CAVIN3, CCDC81, CCDC83, CCDC89, CCDC90B, CCKBR, CEMIP, CFAP161, CHRDL2, CHRNA10, CLNS1A, CLPB, CNGA4, COA4, CREBZF, CTSC, CTXND1, CYP2C19, DCHS1, DDIAS, DGAT2, DLG2, DNAJB13, DNHD1, EED, EFL1, EMSY, F8A1, FAH, FAM168A, FAM181B, FCHSD2, FHIP1B, FOLH1, FOLR1, FOLR2, FOLR3, FZD4, GAB2, GDPD4, GDPD5, GRM5, HBB, HBD, HBE1, HBG1, HBG2, HDGFL3, HIKESHI, HPX, IL16, IL18BP, ILK, INPPL1, INTS4, KCNE3, KCTD14, KCTD21, KLHL35, LAMTOR1, LIPT2, LRRC32, LRTOMT, MAP6, ME3, MESD, MEX3B, MMP26, MOGAT2, MRPL17, MRPL48, MYO7A, NARS2, NDUFC2, NDUFC2-KCTD14, NEU3, NLRP14, NOX4, NUMA1, NUP98, OMP, OR10A2, OR10A4, OR10A5, OR2AG1, OR2AG2, OR2AT4, OR2D2, OR2D3, OR51A2, OR51A4, OR51A7, OR51B2, OR51B4, OR51B5, OR51B6, OR51D1, OR51E1, OR51E2, OR51F1, OR51F2, OR51G1, OR51G2, OR51I1, OR51I2, OR51L1, OR51M1, OR51Q1, OR51S1, OR51T1, OR51V1, OR52A1, OR52A5, OR52B2, OR52B4, OR52B6, OR52D1, OR52E2, OR52E4, OR52E6, OR52E8, OR52H1, OR52I1, OR52I2, OR52J3, OR52K1, OR52K2, OR52L1, OR52M1, OR52N1, OR52N2, OR52N4, OR52N5, OR52R1, OR52W1, OR56A1, OR56A3, OR56A4, OR56A5, OR56B1, OR56B4, OR6A2, P2RY2, P2RY6, P4HA3, PAAF1, PAK1, PCF11, PDE2A, PGAP2, PGM2L1, PHOX2A, PICALM, PLEKHB1, POLD3, PPME1, PRCP, PRSS23, RAB30, RAB38, RAB6A, RBMXL2, RELT, RHOG, RNF121, RNF169, RPS3, RRM1, RRP8, RSF1, SAXO2, SERPINH1, SH3GL3, SLCO2B1, SMPD1, SPCS2, STARD10, STARD5, STIM1, SYTL2, TAF10, TENM4, THAP12, THRSP, TIMM10B, TLNRD1, TM6SF1, TMC3, TMEM126B, TMEM135, TPBGL, TPP1, TRIM21, TRIM22, TRIM3, TRIM34, TRIM5, TRIM6, TRIM6-TRIM34, TRIM68, TSKU, TYR, UBQLN3, UBQLNL, UCP2, UCP3, USP35, UVRAG, WNT11, XRRA1, ZFAND6, ZNF214, ZNF215
